Gene lists read by software from the paper's tables and supplementary files (Rummagene). Names were converted to human gene symbols, whatever the organism studied; row order is not kept.

Genes (13): ALDH1A1 ALDH1A2 ALDH1A3 ALDH1B1 ALDH1L1 ALDH2 ALDH3A1 ALDH3A2 ALDH3B1 ALDH3B2 ALDH5A1 ALDH8A1 ALDH9A1
Column: JCSM-11-1047.nxml--Location
Caption: isoenzymes were expressed by cells located in the endomysial tissue: ALDH1A1, 1A2, 1B1, 1L1, **3**  Location of labelled structuresALDH1A1ALDH1A2ALDH1A3ALDH1B1ALDH1L1ALDH2ALDH3A1ALDH3A2ALDH3B1ALDH3B2ALDH5A1ALDH8A1ALDH9A1

Paper: PMC7432589
